Paper: PMC9877467
Gene lists read by software from the paper's tables and supplementary files (Rummagene). Names were converted to human gene symbols, whatever the organism studied; row order is not kept.

Column: mmc17.xlsx-Volcano_Sig_protein-Unnamed_10
Caption: Table S9
Genes (1430): AAMP, AARS1, AARSD1, AASS, ABCA8, ABCC1, ABCD1, ABCD3, ABCF3, ABHD12, ABHD6, ABI2, ABI3BP, ABRAXAS2, ACAA1, ACACA, ACADS, ACO2, ACOX1, ACP6, ACTR10, ACYP2, ADAM10, ADD1, ADD2, ADPGK, AFG2A, AFM, AGAP3, AGO1, AGO2, AGO3, AGPAT3, AHNAK, AHSG, AIF1L, AIP, AK4, AK5, AKAP13, AKAP17A, AKAP9, AKT3, ALCAM, ALDH1A1, ALDH1L2, ALDH4A1, ALDOB, ALG5, ALG9, ALPL, AMPD2, AMPD3, ANK2, ANK3, ANXA3, ANXA4, ANXA5, AOC3, AP1M2, AP1S1, AP1S2, AP2B1, AP3M2, AP3S1, APBB1IP, APIP, APPL1, APPL2, AQP4, AQR, ARAF, ARF5, ARFGAP1, ARFGEF1, ARFGEF2, ARFIP1, ARGLU1, ARHGAP17, ARHGAP18, ARHGAP31, ARHGAP36, ARHGAP44, ARHGEF1, ARHGEF16, ARHGEF17, ARHGEF7, ARMC8, ARMCX1, ARMCX3, ARPIN, ARRB1, ASAH1, ASAP1, ASCC3, ASNS, ASPH, ASPM, ASPNAT, ATAD1, ATM, ATOX1, ATP1A2, ATP1B3, ATP2B3, ATP5MF, ATP6AP2, ATP8A2, ATXN2, AVEN, AVP, AZGP1, B4GALT1, B4GALT4, B4GAT1, BAG1, BAG2, BAG3, BAG5, BASP1, BAX, BAZ1B, BBS2, BBS7, BCAS3, BCAT2, BCKDHA, BCLAF1, BCR, BCS1L, BDH1, BDH2, BET1L, BLOC1S2, BMERB1, BMPER, BNIP1, BORCS6, BPI, BPIFB1, BRK1, BST2, BUB3, BUD31, C1GALT1C1, C1QB, C4B, C7, C8orf82, CA8, CAB39L, CADM1, CADM2, CADM3, CALB1, CALB2, CALD1, CALU, CAMK2A, CAMK2D, CAMP, CAMSAP2, CAP2, CAPN5, CAPN7, CARS2, CAV1, CAVIN2, CAVIN3, CBFB, CBLN4, CBR3, CBX5, CC2D1A, CCDC47, CCDC50, CCDC88A, CCDC93, CCN2, CCT5, CD151, CD163, CD2BP2, CD38, CD44, CD5L, CD99L2, CDC40, CDH1, CDH11, CDH13, CDH2, CDK11A, CDKN2A, CDKN2AIP, CDKN2C, CDS2, CDV3, CEL, CELF1, CEND1, CEP170B, CEP89, CERT1, CES1, CETN2, CFAP20, CFC1B, CFDP1, CFHR1, CFL2, CGN, CGREF1, CHD4, CHD5, CHERP, CHGA, CHGB, CHKB, CHLSN, CHMP1A, CHMP2A, CHMP3, CHMP4B, CHMP6, CHP1, CIAO1, CISD2, CKAP5, CLCC1, CLCN3, CLEC3B, CLIP2, CLNS1A, CLPP, CLPTM1, CLPX, CLSTN1, CLTA, CMAS, CMPK2, CNOT1, CNOT2, CNPY3, CNTN1, CNTNAP1, COA3, COA6, COCH, COG1, COG3, COG4, COG5, COG7, COL10A1, COL12A1, COL3A1, COL4A4, COL5A2, COL7A1, COL8A1, COLGALT1, COMMD6, COMTD1, COPA, COPB2, COPE, COPG2, COPS2, COQ6, CORO1B, CORO2B, CORO7, COTL1, COX6C, COX7A2, CPD, CPN2, CPNE6, CPQ, CPS1, CPSF3, CPSF6, CPSF7, CPT1A, CPT2, CRABP2, CRAT, CRELD2, CRMP1, CROCC, CRP, CRYM, CRYZ, CSNK1A1, CSRP2, CSTF1, CSTF2, CTBS, CTH, CTNND2, CTSH, CTSL, CTSS, CUL1, CUL5, CUTA, CWC15, CWF19L1, DARS2, DBR1, DBT, DCAF8, DCAKD, DCLK1, DCTN4, DCUN1D5, DDRGK1, DDX19A, DDX21, DDX23, DDX3Y, DDX42, DENND1A, DEPTOR, DERPC, DES, DGLUCY, DHCR7, DHRS4, DHX15, DHX29, DIAPH2, DIDO1, DIS3, DLD, DLG2, DLGAP4, DLST, DMTN, DNA2, DNAH6, DNAJB1, DNAJB11, DNAJB2, DNAJB4, DNAJB9, DNAJC6, DNAJC8, DOCK7, DPM1, DPYSL4, DRG1, DRG2, DSG2, DTYMK, DUSP3, DUT, DYNLL1, DYNLT3, ECE1, ECHDC1, ECPAS, EDF1, EDIL3, EEF1A1, EEF1D, EEFSEC, EFEMP1, EFHD2, EHD2, EIF1, EIF1AX, EIF1AY, EIF2B2, EIF2S2, EIF4A2, EIF4G3, EIPR1, ELANE, ELAVL4, ELL2, ELOA, ELP1, ELP2, EMC1, EMC2, EMC3, EMG1, EMILIN3, EML4, ENDOD1, ENG, ENPP1, ENPP2, EPB41, EPB41L1, EPB41L3, EPB42, EPCAM, EPDR1, EPHX2, EPN1, EPRS1, EPS15, EPS15L1, ERAP2, ERMN, ERMP1, ESYT2, ETFDH, EXOC1, EXOC3, EXOC4, EXOC8, F12, F13A1, F2, F3, FAAH, FABP3, FABP6, FAF1, FAHD1, FAM114A2, FAM120B, FAM120C, FAM169A, FAM20B, FAM50A, FARS2, FARSA, FARSB, FAT1, FBLL1, FBLN2, FBN2, FBXO7, FCGBP, FDPS, FDX1, FERMT3, FHL2, FKBP10, FKBP1B, FKBP3, FLOT2, FMC1, FMNL2, FMOD, FMR1, FN1, FNBP1, FNDC3A, FSD1, FSD1L, FSIP2, FTL, FUBP3, FUCA1, FUNDC2, FXR2, FYCO1, GAA, GABARAPL2, GADD45GIP1, GAL, GALC, GALNS, GALT, GAMT, GAP43, GAPDH, GAR1, GAS6, GATD1, GBA1, GBP2, GC, GCC1, GCC2, GDAP1, GDAP1L1, GET4, GFPT1, GFRA2, GFUS, GGA2, GGH, GGPS1, GGT1, GH1, GHITM, GIGYF2, GIMAP4, GIT2, GJA1, GK, GLA, GLB1, GLT8D1, GM2A, GNB4, GNG12, GNG3, GNG5, GNG7, GOLGA2, GOLGA4, GOLIM4, GOLM1, GOLPH3, GOLPH3L, GOLT1B, GOPC, GP1BB, GPC1, GPI, GPM6A, GPM6B, GRIK3, GRIN2D, GRSF1, GSK3A, GSPT1, GSTA4, GSTK1, GSTM2, GTF2F2, GTF2I, GTF3C1, GYS1, H1-0, H1-3, H2AC21, H2BC18, H3-4, HABP2, HACD3, HARS2, HAX1, HBS1L, HCLS1, HDAC1, HDAC7, HDHD3, HEATR1, HEBP1, HERC4, HEXB, HGS, HID1, HLA-DRB5, HLA-E, HMGN2, HMGN3, HMGN4, HMGN5, HNMT, HNRNPA1, HNRNPF, HNRNPH1, HNRNPR, HNRNPU, HOOK2, HOOK3, HPRT1, HS2ST1, HSD17B7, HSDL1, HSDL2, HSPA13, HSPA1L, HSPA2, HSPA8, HSPE1, HTATSF1, HTRA1, HTT, HUWE1, IARS1, IDI1, IFI35, IFIT1, IFIT2, IFIT5, IGFBP3, IGFBP5, IGLL1, IGSF1, IGSF8, IKBIP, IKBKG, IL16, ILF2, INA, INF2, INTS3, IPO5, IPO7, IQSEC1, IRF2BPL, IRF9, IRS2, ISCA1, ISCA2, ISCU, ISLR, ISOC2, ISY1, ITCH, ITGA3, ITGA7, ITGB1, ITGB2, ITGB8, ITGBL1, ITIH1, ITIH4, ITPA, ITPR1, ITSN1, IZUMO1, JAM2, JCHAIN, KDM1A, KDM5D, KHDRBS3, KIAA0513, KIAA1210, KIAA1217, KIAA1614, KIAA2013, KIF13A, KIF13B, KIF21A, KIF5C, KIFAP3, KLC2, KLK11, KPNA1, KPNA3, KRAS, KRT18, KTN1, KYAT3, L1CAM, LAIR1, LAMB1, LAMP2, LAMTOR1, LAMTOR4, LAP3, LARP1, LARP4B, LARS1, LASP1, LBR, LCP1, LEMD2, LETM1, LGALSL, LGI1, LHPP, LIMCH1, LIN7A, LIN7C, LMF2, LMNB2, LNPEP, LPP, LRP1B, LRRC1, LRRC41, LRRC57, LRRC8D, LRRFIP2, LRSAM1, LSAMP, LSM14A, LSM2, LSM4, LSM7, LSS, LTBP1, LTBP2, LTBP3, LTBP4, LTF, LYN, LYNX1, LYRM4, LYSMD2, MACF1, MACROD1, MACROH2A2, MAL2, MAN1A2, MAN1B1, MAN2A1, MAN2B2, MAN2C1, MAP2K2, MAP2K4, MAP4K5, MAPKAPK2, MAPRE1, MAPRE2, MAPRE3, MARCHF5, MARCKS, MARK2, MAST4, MAT2B, MATK, MAX, MB, MCAM, MCEE, ME3, MED15, MEST, METAP1, METTL26, MFAP1, MIA2, MIB1, MICOS13, MIMS2, MINPP1, MLST8, MMAB, MNDA, MOB1B, MOCS2, MON2, MOV10, MPO, MRC2, MRE11, MROH1, MRPL1, MRPL18, MRPL37, MRPL43, MRPL45, MRPL47, MRPL49, MRPL50, MRPL53, MRPL58, MRPL9, MRPS11, MRPS16, MRPS22, MRPS23, MRPS27, MRRF, MSH6, MSI2, MSN, MSR1, MTA1, MTA2, MTCH1, MTCL3, MTHFD1L, MTHFS, MTX2, MUSTN1, MYADM, MYCBP, MYCBP2, MYEF2, MYH11, MYH7, MYLK, MYO15A, MYO1B, MYO1D, MYO5B, MZB1, NAA50, NAGA, NAGLU, NANS, NAXD, NCAM1, NCBP1, NCDN, NCEH1, NCKAP1, NCOA7, NDNF, NDRG2, NDUFA13, NDUFA3, NDUFA8, NDUFAB1, NDUFAF2, NDUFB11, NDUFS4, NDUFS6, NDUFV2, NEBL, NECTIN2, NEFH, NEFL, NEFM, NELFE, NEMF, NEXN, NFAT5, NFKB1, NFKB2, NFU1, NGFR, NGRN, NHLRC3, NHP2, NLRC3, NME3, NNMT, NOMO2, NOVA1, NPTX2, NQO1, NRBP2, NRDC, NRP1, NRSN1, NSUN2, NT5C, NT5DC2, NT5E, NTPCR, NUBP2, NUBPL, NUCB2, NUDCD3, NUDT14, NUDT16L1, NUDT21, NUFIP2, NUMBL, NUP155, NUP160, NUP210, NUP214, NUP37, NUP43, NUP54, NUP62, NUP85, NUP93, NUP98, NXF1, NYAP1, OAS3, OAT, OCIAD1, ODR4, OFD1, OGA, OGDHL, OGFOD3, OGT, OPLAH, OSBP, OSBPL3, OSBPL8, OSGEP, OXSR1, OXT, PAAF1, PACS1, PACSIN1, PADI2, PAF1, PAIP1, PAK1, PAPLN, PARVA, PBDC1, PCBD2, PCCA, PCDH1, PCK1, PCM1, PCMT1, PCOLCE2, PCSK1, PDE12, PDE6D, PDGFD, PDHA1, PDHX, PDLIM1, PDLIM4, PDLIM5, PDLIM7, PDXDC1, PDXK, PEG10, PELP1, PEX11B, PEX19, PFKL, PFN2, PGAM2, PGAM5, PGAP1, PGLYRP2, PGM2L1, PGM5, PHAF1, PHF5A, PHIP, PHKB, PHYHD1, PIAS4, PICK1, PIGR, PIGT, PIH1D1, PIK3R1, PIK3R4, PIN1, PIP4K2A, PKN1, PKP2, PLBD1, PLBD2, PLCB4, PLCG1, PLCL1, PLEKHA5, PLEKHB1, PLXNC1, PMM2, PMPCB, PMVK, PNKP, PNN, PNPT1, PODN, POFUT2, POGLUT1, POLDIP2, POLDIP3, POLR2A, POLR2C, POLR2E, POMC, POMGNT1, POTEJ, POU1F1, PPBP, PPFIA1, PPIF, PPIL4, PPIP5K2, PPL, PPM1L, PPP1CC, PPP1R8, PPP4R2, PPP4R3A, PPP6R3, PPT1, PRAF2, PRDX4, PREX1, PRKAA1, PRKACB, PRKAG1, PRKCA, PRKDC, PRKRA, PRL, PRPF19, PRPF40A, PRPH, PSAT1, PSMB10, PSMB2, PSMB7, PSMB9, PSMC4, PSMC5, PSMD10, PSMD12, PSPC1, PTGES2, PTK2, PTMA, PTP4A2, PTPA, PTPN1, PTPN6, PTPRC, PTPRS, PTPRU, PTPRZ1, PTRHD1, PTX3, PURB, PWP1, PYGL, QKI, QSOX1, QSOX2, RAB11FIP5, RAB13, RAB23, RAB27B, RAB2B, RAB32, RAB34, RAB35, RAB3D, RAB3GAP2, RAB4A, RAB6B, RABAC1, RABEP1, RABGAP1, RABGGTA, RABGGTB, RABL6, RAC2, RAD21, RAE1, RALBP1, RALGAPB, RANBP2, RAP1GAP, RAP2B, RARRES1, RARRES2, RAVER1, RBBP7, RBM17, RBM22, RBM3, RBM39, RBM42, RBMXL1, RDX, REEP5, REEP6, REPS2, RER1, REXO2, RHOT1, RIC8A, RING1, RNF170, RNF185, RNF20, RNF31, RNPEP, RO60, ROGDI, ROMO1, RPA1, RPE, RPIA, RPL11, RPL15, RPL18, RPL23, RPL29, RPL35, RPL36AL, RPL37A, RPL5, RPLP0, RPLP1, RPRD1A, RPRD2, RPS25, RPS6KA3, RRAGA, RRAGC, RRAS2, RRBP1, RRP12, RSF1, RTCA, RTCB, RTF2, RTL8C, RTN3, RTRAF, RUSF1, S100A12, S100A6, S100A8, S100B, S100P, SAA1, SAMHD1, SARDH, SARNP, SART3, SASH3, SBDS, SCAF4, SCAMP2, SCAMP3, SCAMP5, SCG2, SCRIB, SCRN2, SDC4, SDK1, SDSL, SEC11C, SEC16A, SEC23IP, SEC61B, SEH1L, SELENOH, SEMA3A, SEMA4D, SEPHS1, SEPTIN10, SEPTIN3, SEPTIN5, SEPTIN8, SEPTIN9, SERINC1, SERPINA4, SERPINB3, SERPINI1, SETDB1, SEZ6L2, SF1, SF3A1, SF3A2, SF3B2, SF3B5, SFPQ, SFRP4, SGIP1, SGPL1, SGSH, SGSM1, SGTA, SGTB, SH3GL1, SH3GL3, SHMT2, SIL1, SIN3A, SIPA1, SIRPB1, SIRT5, SKIC2, SKIC3, SKP1, SLC12A2, SLC17A5, SLC17A6, SLC1A3, SLC25A25, SLC27A1, SLC27A6, SLC2A1, SLC2A3, SLC33A1, SLC38A10, SLC39A7, SLC44A1, SLC4A4, SLC9A6, SLITRK1, SLPI, SMARCA1, SMARCA4, SMARCC2, SMARCD2, SMARCE1, SMPD3, SNAP25, SNAP29, SNAP91, SNCG, SNRNP40, SNRPD1, SNTB1, SNTB2, SNX17, SNX18, SNX9, SON, SORL1, SPART, SPATS2L, SPCS2, SPCS3, SPIRE1, SPOCK1, SPP1, SPR, SPTAN1, SPTB, SPTBN1, SQOR, SQSTM1, SRA1, SRC, SRGAP2, SRP72, SRPRB, SRR, SRRM1, SRSF10, SRSF11, SRSF3, SRSF7, SSC5D, STAG2, STAM2, STAMBP, STARD9, STAU1, STC1, STK24, STK39, STMN1, STOM, STON2, STRN3, STRN4, STT3B, STUB1, STX1A, STX1B, STXBP5, SUGP2, SUGT1, SUMF2, SUN1, SUN2, SUPT16H, SV2A, SV2C, SVIL, SYAP1, SYK, SYNCRIP, SYNGR1, SYNGR3, SYNJ1, SYNM, SYNPO, SYNPR, SYT1, SYTL4, TAGLN2, TANC1, TAOK1, TAPBPL, TARS3, TBC1D15, TBC1D23, TBC1D24, TBC1D8B, TBCC, TBK1, TBL1X, TBL3, TCEAL2, TCF25, TCOF1, TCP1, TCP11L1, TENM4, TES, TESC, TFE3, TFG, TGFBR3L, THBS2, THBS4, THEM6, THOC2, THOP1, THRAP3, THSD4, THTPA, THY1, THYN1, TIAL1, TIGAR, TIMM13, TIMM29, TIMM44, TIPRL, TJP2, TLN2, TM7SF2, TM9SF1, TM9SF2, TM9SF3, TM9SF4, TMA7, TMED4, TMED7, TMEM109, TMEM119, TMEM126A, TMEM165, TMEM175, TMEM192, TMEM256, TMEM263, TMEM33, TMEM63A, TMEM65, TMF1, TMT1B, TMX4, TNPO1, TNRC18, TOM1L2, TOMM34, TOP1, TP53RK, TPM2, TPM3, TPPP, TRA2A, TRADD, TRAP1, TRAPPC12, TRAPPC6B, TREX1, TRIM21, TRIM3, TRIM38, TRIM47, TRMT112, TRMT6, TRNT1, TRUB1, TSLIG3A, TSN, TSPAN13, TSPO, TTC1, TTLL12, TTN, TUT4, TVP23C, TXNDC5, TXNRD2, TYMP, UACA, UAP1, UBA6, UBE2D2, UBE2I, UBE2Z, UBQLN1, UBR4, UBR5, UBXN4, UBXN6, UFL1, UFM1, UGDH, UNC119B, UQCC2, UROD, USE1, USO1, USP14, USP30, USP39, USP9X, UXS1, VAMP3, VAMP7, VAMP8, VARS1, VASN, VAT1L, VCAM1, VCAN, VCP, VIM, VPS11, VPS16, VPS33A, VPS35L, VPS45, VPS53, VSNL1, WARS1, WAS, WASF3, WASHC2C, WASHC3, WDFY1, WDR18, WDR82, WFDC2, WRNIP1, XPNPEP1, YIPF4, YIPF6, YTHDF2, YWHAB, ZBTB20, ZC3H11A, ZC3H18, ZFPL1, ZG16B, ZMPSTE24, ZNF185, ZNF207, ZNF326, ZRANB2, ZSCAN18, ZSWIM9, ZW10, ZYX

Column: mmc22.xlsx-Sheet1-Unnamed_2
Caption: Table S14
Genes (32): AP2B1, ARHGEF7, AVP, CALB1, CALB2, CAV1, COL7A1, GAL, GFPT1, GH1, HSD17B7, IGSF1, MYO15A, NPTX2, OXT, PCOLCE2, PCSK1, POMC, POU1F1, PRL, S100A12, S100A6, S100A8, S100B, S100P, SCRIB, SKIC2, SKIC3, STC1, TBC1D8B, TBL1X, TGFBR3L

Column: main.nxml--Gene_symbol
Caption: A list of 26 proteins with high RNA expression in the pituitary was identified (**Table 1**)  Represents the top 26 pituitary-enriched proteins and their RNA expression in other neuroendocrine glands and brain regionsCEP89MYO15ASTC1BPIFB1SLPIPCK1GFPT1PRLPCOLCE2PKP2SERPINB3COL4A4IGSF1GALNPTX2ITGBL1POMCTBL1XENPP1ARHGEF16TBC1D8BPOU1F1SOGA3FAM18B2; TVP23C; FAM18B2-CDRT4; TVP23C-CDRT4TGFBR3LAKAP13
Genes (25): AKAP13, ARHGEF16, BPIFB1, CEP89, COL4A4, ENPP1, GAL, GFPT1, IGSF1, ITGBL1, MTCL3, MYO15A, NPTX2, PCK1, PCOLCE2, PKP2, POMC, POU1F1, PRL, SERPINB3, SLPI, STC1, TBC1D8B, TBL1X, TGFBR3L

Column: mmc20.xlsx-Table_S12_Distribution_plot_of-Table_S12A-_Distribution_data_of_44_uPE1_protein
Caption: Table S12
Genes (44): ADISSP, BTF3L4, C8orf82, CCDC90B, CZIB, DIP2B, FAM169A, FAM177A1, FSD1L, GATD1, GDAP1L1, ISOC1, KBTBD11, KIAA0513, KIAA1210, KIAA2013, LOC102724023, LRRC57, LYSMD1, LYSMD2, METTL26, MIX23, MROH1, NIPSNAP3A, OLFML1, PBDC1, PITHD1, RMDN1, RTL8C, RUSF1, SPRYD4, SPRYD7, TCP11L1, TGFBR3L, THEM6, THNSL1, TIMCC, TMED8, TMEM245, TMEM256, TTC38, ZC2HC1A, ZNF428, ZSWIM9

Column: mmc20.xlsx-METTL26_Co-regulation_study-Unnamed_2
Caption: Table S12
Genes (30): AAMDC, ARMC1, BORCS5, COG6, DPH2, GUK1, HDDC3, HIKESHI, KIAA2013, METTL26, MIMS1, MTIF3, NAXD, NDUFB7, NFKBIE, NME3, RAB23, RRM2B, SNAPIN, SNF8, SNX12, TIMM22, TMEM230, TRADD, TRAPPC2B, TRAPPC9, UBA5, VTI1A, WDR59, WIPI2

Column: mmc19.xlsx-DEPs-Table_S11_A_Differentially_expressed_proteins_taken_for_functional_clustering
Caption: Table S11
Genes (473): AAMP, ABCD1, ABCF3, ABHD12, ABHD6, ABI3BP, ACP6, ADAM10, AGAP3, AGO1, AKAP13, AKAP9, AKT3, ALDOB, AMPD2, AP1S1, APPL2, ARFGEF2, ARFIP1, ARHGAP36, ARHGEF16, ARMC8, ARMCX1, ARMCX3, ASCC3, ASPM, ATP8A2, B4GALT1, B4GALT4, BAG1, BAG5, BAX, BAZ1B, BBS2, BCAT2, BCKDHA, BCS1L, BET1L, BLOC1S2, BMPER, BNIP1, BORCS6, BPI, BUD31, C1GALT1C1, C7, C8orf82, CA8, CARS2, CAVIN3, CBLN4, CBX5, CDH1, CDKN2AIP, CDKN2C, CDS2, CDV3, CEP170B, CFAP20, CFC1B, CHERP, CHP1, CISD2, CLCC1, CLPX, CLSTN1, CNOT2, CNPY3, COA3, COA6, COCH, COG1, COG3, COG5, COG7, COL4A4, COL8A1, COLGALT1, COMTD1, COPB2, COPE, COPG2, COPS2, COQ6, CPD, CPNE6, CPQ, CPSF3, CPT2, CRABP2, CRELD2, CSTF2, CTBS, CTSH, CUTA, DARS2, DBR1, DCTN4, DCUN1D5, DDRGK1, DDX19A, DDX23, DDX3Y, DDX42, DIS3, DMTN, DNA2, DNAJB11, DNAJB9, DRG2, ECE1, ECPAS, EDIL3, EEF1A1, EFEMP1, EIF1AY, EIF2S2, EIPR1, ELP2, ENPP1, ENPP2, EPB41, EPB42, EPCAM, EPDR1, EPS15, ERMP1, EXOC1, EXOC3, EXOC8, F12, FAM120B, FAM120C, FAM169A, FAM20B, FAM50A, FARSA, FAT1, FBLL1, FDX1, FKBP1B, FMC1, FNDC3A, FXR2, FYCO1, GADD45GIP1, GAL, GALC, GALNS, GAR1, GAS6, GATD1, GET4, GFUS, GGH, GGPS1, GHITM, GLA, GLT8D1, GOLGA2, GOLGA4, GOLPH3L, GOLT1B, GOPC, GPC1, GSTA4, GSTM2, GTF2F2, H2BC18, HACD3, HAX1, HDAC1, HDAC7, HEXB, HGS, HID1, HMGN5, HNRNPR, HOOK3, HPRT1, HS2ST1, HSD17B7, HSDL1, HSPA13, HSPA1L, HTATSF1, HTRA1, HUWE1, IDI1, IFIT5, IGFBP3, IGFBP5, IGSF1, INTS3, IPO5, IRF2BPL, IRF9, IRS2, ISCA1, ISOC2, ISY1, ITCH, ITGBL1, ITPR1, KDM1A, KIAA0513, KIAA2013, KIF5C, KLK11, KYAT3, LAMTOR1, LARS1, LGALSL, LNPEP, LRRC1, LRRC41, LRSAM1, LSM2, LSM4, LTBP3, LTBP4, LYRM4, LYSMD2, MACF1, MACROD1, MACROH2A2, MAL2, MAN1B1, MAN2A1, MAN2B2, MAPRE2, MARK2, MAT2B, METAP1, METTL26, MFAP1, MIB1, MICOS13, MIMS2, MINPP1, MLST8, MMAB, MON2, MOV10, MRE11, MRPL18, MRPL37, MRPL43, MRPL49, MRPL50, MRPL53, MRPL58, MRPL9, MRPS16, MSH6, MTA1, MTA2, MTCL3, MTHFD1L, MTX2, MYCBP, MYO1D, NCBP1, NCOA7, NDNF, NDUFA3, NDUFAB1, NDUFAF2, NELFE, NEMF, NFAT5, NFKB2, NFU1, NGRN, NHP2, NLRC3, NOVA1, NPTX2, NT5DC2, NUBP2, NUBPL, NUDT14, NUDT16L1, NUDT21, NUFIP2, NUP155, NUP160, NUP210, NUP37, NUP43, NUP54, NUP85, NUP93, NUP98, OCIAD1, OSBPL8, PAAF1, PAIP1, PBDC1, PDE12, PDE6D, PDGFD, PDXDC1, PEG10, PELP1, PGAM5, PGAP1, PGLYRP2, PHF5A, PHIP, PICK1, PIH1D1, PIP4K2A, PLBD2, PLEKHB1, PMM2, PMPCB, PMVK, PNKP, PNPT1, POFUT2, POGLUT1, POLDIP2, POLDIP3, POLR2E, POMC, POTEJ, POU1F1, PPIL4, PPP1CC, PPP1R8, PPP4R2, PPP4R3A, PPT1, PRKACB, PRKAG1, PRKRA, PRPF40A, PSMD10, PSPC1, PTGES2, PTPA, PTPN6, PTPRS, PTRHD1, RAB13, RABAC1, RABGGTA, RAD21, RAE1, RALGAPB, RAP1GAP, RARRES2, RBM17, RBM22, RBM42, RER1, RING1, RNF20, ROMO1, RPIA, RPL11, RPL29, RPRD1A, RPS25, RPS6KA3, RRAGA, RRAGC, RRP12, RTCA, RTF2, RTL8C, RTRAF, RUSF1, SART3, SCAF4, SDC4, SEC11C, SEC16A, SELENOH, SEMA3A, SEZ6L2, SF3A1, SF3B5, SGPL1, SGTB, SIL1, SKIC3, SLC17A5, SLC17A6, SLC25A25, SLC33A1, SLC38A10, SMARCA1, SNRPD1, SNX17, SON, SORL1, SPIRE1, SRA1, SRSF10, SRSF3, SSC5D, STAM2, STARD9, STON2, STUB1, SUMF2, SUN1, SUPT16H, SYTL4, TAPBPL, TARS3, TBC1D23, TBC1D8B, TBL1X, TCF25, TCOF1, TCP11L1, TENM4, TGFBR3L, THBS2, THEM6, THOC2, THYN1, TIAL1, TIGAR, TIMM44, TM7SF2, TM9SF1, TM9SF2, TM9SF4, TMEM126A, TMEM165, TMEM175, TMEM192, TMEM256, TMF1, TMX4, TPM3, TRIM38, TRIM47, TRMT112, TRMT6, TRUB1, TSPAN13, TTLL12, TUT4, TVP23C, TXNRD2, UAP1, UBXN6, UFM1, UNC119B, USE1, USO1, USP14, UXS1, VAMP8, VPS11, VPS45, WDFY1, WDR18, WDR82, WRNIP1, YIPF4, YIPF6, ZBTB20, ZC3H11A, ZC3H18, ZNF207, ZNF326, ZSCAN18

Column: mmc19.xlsx-DEPs-Unnamed_5
Caption: Table S11
Genes (545): ABCA8, ABCC1, ABI2, ACADS, ACO2, ACOX1, ACTR10, ACYP2, ADD2, AFM, AIF1L, AK4, AK5, AKAP17A, ALDH1L2, ALDH4A1, ALG5, ALG9, ALPL, AMPD3, ANK2, ANK3, ANXA3, ANXA4, AOC3, AP1S2, AP3M2, AP3S1, APBB1IP, APIP, APPL1, AQP4, ARAF, ARF5, ARGLU1, ARHGAP18, ARHGAP31, ARHGAP44, ARHGEF1, ARHGEF7, ARRB1, ASNS, ASPH, ASPNAT, ATAD1, ATM, ATOX1, ATP1B3, ATP2B3, ATP6AP2, AVEN, AVP, AZGP1, BAG3, BASP1, BBS7, BCLAF1, BCR, BDH1, BDH2, BMERB1, BPIFB1, BRK1, C4B, CAB39L, CADM2, CADM3, CALB1, CAMK2A, CAMSAP2, CAP2, CAV1, CAVIN2, CBFB, CBR3, CC2D1A, CCDC88A, CD151, CD163, CD44, CD99L2, CDH11, CDH13, CDH2, CDK11A, CELF1, CEND1, CEP89, CERT1, CETN2, CFDP1, CGN, CGREF1, CHD5, CHLSN, CHMP1A, CHMP2A, CHMP3, CHMP4B, CHMP6, CIAO1, CLIP2, CLNS1A, CLPTM1, CLTA, CMPK2, CNTNAP1, COL10A1, COL3A1, COL7A1, COMMD6, CORO1B, CORO2B, CPN2, CPS1, CPSF6, CRAT, CRMP1, CROCC, CRP, CRYM, CSRP2, CSTF1, CTH, CTNND2, CTSS, CUL1, CWC15, DCAF8, DCAKD, DENND1A, DGLUCY, DHRS4, DHX29, DIAPH2, DLD, DLG2, DLST, DNAH6, DNAJB1, DNAJB2, DNAJB4, DNAJC6, DNAJC8, DPM1, DPYSL4, DRG1, DTYMK, DUSP3, DUT, DYNLL1, ECHDC1, EFHD2, EIF1AX, EIF2B2, EIF4G3, ELANE, ELL2, EMC1, EMC3, EMILIN3, ENDOD1, EPB41L1, EPN1, EPS15L1, ERAP2, ERMN, EXOC4, F3, FAAH, FABP6, FAHD1, FAM114A2, FBLN2, FBXO7, FDPS, FHL2, FKBP10, FMNL2, FNBP1, FSD1, FSD1L, FSIP2, FTL, FUCA1, GABARAPL2, GALT, GAMT, GAP43, GAPDH, GBP2, GC, GCC1, GCC2, GDAP1L1, GFRA2, GGA2, GGT1, GIGYF2, GIT2, GJA1, GLB1, GNB4, GNG3, GNG5, GNG7, GOLPH3, GPI, GPM6A, GRIN2D, GRSF1, GSK3A, GSTK1, GTF3C1, GYS1, H1-0, H2AC21, H3-4, HBS1L, HDHD3, HEATR1, HERC4, HLA-DRB5, HMGN4, HNRNPA1, HNRNPF, HNRNPU, HSDL2, HSPA2, HSPA8, HTT, IFI35, IFIT1, IFIT2, IGLL1, IGSF8, IKBKG, IL16, INF2, ISCA2, ITGA7, ITGB1, ITGB8, ITIH1, ITPA, ITSN1, IZUMO1, JAM2, JCHAIN, KDM5D, KHDRBS3, KIAA1210, KIAA1217, KIAA1614, KIF13A, KIF21A, KIFAP3, KPNA1, KPNA3, KTN1, L1CAM, LAIR1, LAMB1, LAMP2, LAP3, LARP1, LARP4B, LBR, LGI1, LIMCH1, LIN7A, LIN7C, LMF2, LPP, LRP1B, LRRC57, LRRC8D, LSAMP, LSM14A, LTBP2, LYNX1, MAN1A2, MAN2C1, MAP2K2, MAP2K4, MAPKAPK2, MARCKS, MAST4, MATK, MAX, MED15, MEST, MNDA, MPO, MRC2, MROH1, MRPL47, MRPS11, MRPS22, MRPS23, MRRF, MSN, MSR1, MUSTN1, MYCBP2, MYH11, MYH7, MYLK, MYO15A, MYO1B, MYO5B, MZB1, NAGLU, NCAM1, NCDN, NCEH1, NCKAP1, NDRG2, NDUFA13, NDUFS6, NDUFV2, NECTIN2, NEFH, NEFL, NEFM, NEXN, NFKB1, NGFR, NHLRC3, NME3, NOMO2, NRBP2, NRP1, NRSN1, NT5C, NT5E, NTPCR, NUDCD3, NUMBL, NYAP1, OAS3, OAT, ODR4, OFD1, OGA, OPLAH, OSBPL3, OXT, PACSIN1, PCCA, PCDH1, PCK1, PCM1, PCMT1, PDHA1, PDHX, PDLIM1, PDLIM5, PDLIM7, PDXK, PFKL, PGAM2, PGM2L1, PGM5, PHAF1, PHYHD1, PIAS4, PKN1, PLBD1, PLCG1, PLCL1, PLEKHA5, PLXNC1, POLR2A, PPBP, PPIF, PPL, PPP6R3, PREX1, PRKAA1, PRPH, PSAT1, PSMB10, PSMB9, PSMD12, PTK2, PTPN1, PTPRU, PTPRZ1, PTX3, PURB, PWP1, PYGL, RAB11FIP5, RAB23, RAB27B, RAB2B, RAB32, RAB35, RAB3D, RAB3GAP2, RABGGTB, RABL6, RAC2, RALBP1, RANBP2, RAP2B, RARRES1, RBBP7, RDX, REEP5, REEP6, REPS2, RIC8A, RNF185, RNF31, RO60, ROGDI, RPA1, RPL15, RPL18, RPL35, RPL36AL, RPL37A, RPL5, RPLP1, RRBP1, S100A12, S100A6, S100B, S100P, SCAMP2, SCAMP3, SCAMP5, SCRIB, SCRN2, SDK1, SEC61B, SEH1L, SEPHS1, SERINC1, SERPINA4, SFRP4, SGIP1, SGSM1, SH3GL1, SH3GL3, SIPA1, SIRT5, SLC12A2, SLC1A3, SLC27A1, SLC27A6, SLC2A3, SLC39A7, SLC44A1, SLC4A4, SLC9A6, SLPI, SNAP29, SNAP91, SNCG, SNTB1, SNX18, SNX9, SPART, SPATS2L, SPCS2, SPOCK1, SPR, SQSTM1, SRGAP2, SRP72, SRR, STAG2, STAMBP, STAU1, STC1, STK39, STMN1, STOM, STRN3, STRN4, STX1A, STX1B, STXBP5, SV2A, SV2C, SVIL, SYAP1, SYK, SYNGR3, SYNM, SYNPR, TANC1, TAOK1, TBC1D24, TBCC, TCEAL2, TES, TESC, TFE3, TFG, THTPA, THY1, TIMM13, TIMM29, TJP2, TLN2, TMA7, TMEM109, TMEM63A, TMEM65, TMT1B, TNRC18, TOM1L2, TPPP, TRADD, TRAP1, TRAPPC12, TRIM21, TSLIG3A, TXNDC5, UACA, UBA6, UBE2D2, UBE2Z, UBR5, UQCC2, USP30, VAMP7, VASN, VAT1L, VCAM1, VCAN, VIM, VSNL1, WAS, WASF3, YWHAB, ZG16B, ZMPSTE24, ZNF185, ZSWIM9, ZW10

Column: mmc21.xlsx-Anterior_Lobe_interactions-Table_S13_A_String_interaction_analysis_of_Anterior_DEPs; mmc21.xlsx-Anterior_Lobe_interactions-Unnamed_1
Caption: Table S13
Genes (120): AGO1, AGO2, AGO3, AKAP13, AKAP9, AQR, BUB3, BUD31, CDC40, CDH1, CDKN2A, CDKN2AIP, COG1, COG3, COG4, COG5, COG7, COPA, COPB2, COPE, COPG2, COPS2, CPSF3, CPSF7, CSTF2, DDX23, DDX42, EEF1A1, EIF1, EIF2S2, EMG1, EPRS1, EXOC1, EXOC3, EXOC8, F2, FARSA, FARSB, FBLL1, FKBP3, GOLGA2, GOLGA4, HDAC1, HDAC7, HNRNPR, HTATSF1, HUWE1, IARS1, ISY1, ITPR1, KDM1A, LAMTOR1, LARS1, LSM2, LSM4, LSM7, MACF1, MFAP1, MLST8, MOV10, MSH6, MTA1, MTA2, NCBP1, NHP2, NUDT21, NUP155, NUP160, NUP210, NUP214, NUP37, NUP43, NUP54, NUP62, NUP85, NUP93, NUP98, OSBP, PELP1, PHF5A, PNPT1, PPP1CC, PPP1R8, PPP4R2, PPP4R3A, PRKACB, PRKAG1, PRKRA, PRPF19, PTPA, RAE1, RBM17, RBM22, RPL11, RPL23, RPL29, RPS25, RRAGA, RRAGC, RTCA, SF3A1, SF3A2, SF3B2, SF3B5, SNRNP40, SNRPD1, SRC, SRSF3, SRSF7, TBL1X, TBL3, TIAL1, TMED7, TOP1, UBE2I, USO1, VARS1, WDR18, WDR82, ZNF207

Column: mmc21.xlsx-Anterior_Lobe_K_means_clust-Unnamed_4
Caption: Table S13
Genes (143): ACACA, AGO1, AGO2, AGO3, AKAP13, AKAP9, AQR, ASAH1, BUB3, BUD31, CARS2, CDC40, CDH1, CDKN2A, CDKN2AIP, COG1, COG3, COG4, COG5, COG7, COPA, COPB2, COPE, COPG2, COPS2, CPSF3, CPSF7, CPT2, CSTF2, DCUN1D5, DDX21, DDX23, DDX42, EEF1A1, EIF1, EIF2S2, EMG1, EPRS1, EXOC1, EXOC3, EXOC8, F2, FARS2, FARSA, FARSB, FBLL1, FKBP3, GAA, GBA1, GLA, GOLGA2, GOLGA4, GOLIM4, H2BC18, HARS2, HDAC1, HDAC7, HEXB, HNRNPR, HTATSF1, HUWE1, IARS1, ILF2, ISY1, ITPR1, KDM1A, LAMTOR1, LARS1, LSM2, LSM4, LSM7, MACF1, MAN2A1, MFAP1, MLST8, MOV10, MSH6, MTA1, MTA2, NCBP1, NHP2, NUDT21, NUP155, NUP160, NUP210, NUP214, NUP37, NUP43, NUP54, NUP62, NUP85, NUP93, NUP98, OSBP, PELP1, PHF5A, PNPT1, PPP1CC, PPP1R8, PPP4R2, PPP4R3A, PRKACB, PRKAG1, PRKRA, PRPF19, PTPA, RAB13, RAE1, RBM17, RBM22, RING1, RPL11, RPL23, RPL29, RPS25, RRAGA, RRAGC, RRP12, RTCA, SF3A1, SF3A2, SF3B2, SF3B5, SFPQ, SMPD3, SNRNP40, SNRPD1, SRC, SRSF3, SRSF7, TARS3, TBL1X, TBL3, TIAL1, TMED7, TOP1, TSN, UBE2I, USO1, VARS1, WDR18, WDR82, ZNF207

Column: mmc21.xlsx-Posterior_Lobe_interactions-Table_S13_C_String_interaction_analysis_of_Posterior_DEPs
Caption: Table S13
Genes (82): ANK2, AP1S2, AP2B1, AP3M2, AP3S1, APBB1IP, ARAF, ARHGEF7, ARRB1, ASAP1, ATM, BAG3, CAMK2A, CAMP, CAV1, CD151, CD44, CDH2, CETN2, CFHR1, CHMP1A, CHMP2A, CHMP3, CHMP4B, CLTA, CNTNAP1, COL3A1, COL5A2, COL7A1, DLD, DLST, DNAJC6, EPB41L1, EPB41L3, EPN1, EPS15L1, F13A1, FAF1, FBLN2, GABARAPL2, GAPDH, GIT2, GJA1, HSPA8, HTT, IFIT1, IGSF8, IKBKG, ITGA3, ITGA7, ITGB1, ITGB2, ITGB8, ITSN1, LAMB1, LIN7A, LIN7C, MAP2K2, MSN, NFKB1, NGFR, PAK1, PDHA1, PIK3R1, PLCG1, PSMB10, PSMB2, PSMB7, PSMB9, PSMC4, PSMC5, PTK2, RPL5, SH3GL1, SNAP29, SNX9, SQSTM1, STX1A, STX1B, SV2A, SYT1, VAMP3

Column: mmc21.xlsx-Posterior_Lobe_interactions-Unnamed_1
Caption: Table S13
Genes (80): AP2B1, AP3M2, AP3S1, ARRB1, ATM, CAMK2D, CETN2, CHMP2A, CHMP3, CHMP4B, CHMP6, CLTA, COL5A2, DLST, ENG, EPB41L3, EPN1, EPS15L1, GAPDH, GIT2, GJA1, HSPA8, HTT, IFIT2, IKBKG, ITGA3, ITGB1, ITGB2, ITGB8, ITSN1, JAM2, LAMB1, LAMP2, MAP2K2, MSN, OGDHL, PAK1, PDHA1, PDHX, PIK3R1, PIK3R4, PLCG1, PRKCA, PRKDC, PSMB2, PSMB7, PSMB9, PSMC4, PSMC5, PSMD12, PTK2, PTPN1, PTX3, RAC2, REPS2, SEC61B, SGIP1, SH3GL1, SPTBN1, SQSTM1, STAMBP, STX1A, STX1B, STXBP5, SYK, SYNCRIP, SYNJ1, SYT1, TBK1, THY1, TLN2, TRADD, TRIM21, VAMP3, VAMP7, VCAM1, VCAN, WAS, YWHAB, ZYX

Column: mmc21.xlsx-Posterior_lobe_K-means_clust-Unnamed_4
Caption: Table S13
Genes (173): ACAA1, ACADS, ACO2, ACOX1, AMPD3, ANK2, ANXA5, AP1S2, AP2B1, AP3M2, AP3S1, APBB1IP, ARAF, ARHGEF7, ARRB1, ASAP1, ATM, BAG3, BST2, CAB39L, CAMK2A, CAMK2D, CAMP, CAV1, CC2D1A, CD151, CD44, CDH2, CETN2, CFHR1, CHMP1A, CHMP2A, CHMP3, CHMP4B, CHMP6, CLTA, CNTNAP1, COL3A1, COL5A2, COL7A1, CPT1A, CRAT, DHRS4, DHX15, DLD, DLST, DNAJC6, DUT, DYNLL1, ECHDC1, ENDOD1, ENG, EPB41L1, EPB41L3, EPN1, EPS15L1, EXOC4, F13A1, FAF1, FAM114A2, FBLN2, FERMT3, GABARAPL2, GAPDH, GBP2, GIT2, GJA1, GPI, GSTK1, HLA-E, HSPA8, HTT, IFI35, IFIT1, IFIT2, IGSF8, IKBKG, ITGA3, ITGA7, ITGB1, ITGB2, ITGB8, ITPA, ITSN1, JAM2, LAMB1, LAMP2, LAMTOR4, LEMD2, LIN7A, LIN7C, MAP2K2, MAP2K4, MAPKAPK2, MARCKS, MSN, MYH11, MYLK, NECTIN2, NFKB1, NGFR, NME3, NT5C, NT5E, OAS3, OGDHL, PAK1, PCCA, PDHA1, PDHX, PIK3R1, PIK3R4, PIN1, PLCG1, PPFIA1, PRKAA1, PRKCA, PRKDC, PSMB10, PSMB2, PSMB7, PSMB9, PSMC4, PSMC5, PSMD12, PTK2, PTPN1, PTX3, PWP1, QKI, RAB27B, RAB3GAP2, RAB4A, RAC2, REPS2, RPL5, S100A12, SAMHD1, SDSL, SEC61B, SEH1L, SGIP1, SH3GL1, SHMT2, SNAP29, SNX9, SPTBN1, SQSTM1, STAMBP, STMN1, STX1A, STX1B, STXBP5, SV2A, SYK, SYNCRIP, SYNJ1, SYT1, TAGLN2, TBK1, THY1, TLN2, TNPO1, TPPP, TRADD, TRIM21, VAMP3, VAMP7, VCAM1, VCAN, WAS, YWHAB, ZYX
